Paper: PMC12668206 (part 3 of 3)
Source: Rummagene, which extracts columns of genes from supplementary tables. Genes are given as human symbols even where the study used another organism, and not in the table's order.

Column: NIHMS2125198-supplement-5.xlsx-S7_Q_72CAG_ATAC_seq-Unnamed_3
Genes (1183): A3GALT2 AACS AAGAB ABCG5 ABHD12B ABTB3 ACAN ACER1 ACER2 ACHE ACKR4 ACO1 ACOT9 ACP7 ACSBG2 ACTG2 ACTL7B ACTRT1 ADAMTS4 ADGRB1 ADGRE2 ADGRG6 ADGRL4 ADGRV1 ADH6 ADORA2B ADTRP AEBP2 AFF2 AGBL4 AGMO AGPAT3 AIFM1 AKAP4 AKAP7 AKT1 ALG10 ALG10B ALPP AMDHD1 AMN ANGPTL2 ANK2 ANKK1 ANKRD27 ANKRD7 ANP32D ANXA5 APBB2 APC2 APEH APLN APOL4 APOLD1 APOOL APTX ARAP1 ARHGAP12 ARHGAP15 ARHGAP18 ARHGAP45 ARHGEF6 ARL4A ARMCX6 ARRDC3 ARRDC4 ARX ASB17 ASCC3 ASIC2 ASL ASMT ASTN2 ASXL1 ASXL2 ATF1 ATIC ATOH1 ATP11C ATRN AVL9 B3GALT1 BARHL1 BBS9 BCHE BCL11B BCLAF3 BCORL1 BEGAIN BEND2 BEND5 BEX4 BICRAL BMAL1 BMP1 BMP15 BMPR1B BNIP3 BPNT2 BRD9 BRINP3 BRS3 BTBD17 BTBD19 BTG2 BTLA BTNL8 BTNL9 BUB1 C11orf58 C11orf87 C12orf71 C13orf42 C14orf180 C17orf107 C1GALT1C1L C1QL1 C3 C4orf50 C5orf47 C5orf63 C6orf52 CA7 CABP7 CACNA2D1 CACTIN CALCR CAMK2A CAMK4 CAMKMT CAPSL CARS2 CASK CASZ1 CBLB CBLN4 CBX6 CCDC120 CCDC124 CCDC125 CCDC152 CCDC181 CCDC185 CCDC3 CCDC59 CCDC68 CCDC81 CCDC97 CCL24 CCN2 CCNB3 CCNG2 CCNP CCNY CD109 CD177 CD226 CD40LG CD70 CD8B2 CD93 CDC14C CDC42EP3 CDCP1 CDH7 CDH8 CDIN1 CDKL5 CEACAM7 CELF5 CENPB CEP164 CERS3 CES2 CFAP157 CFAP161 CFAP410 CFAP47 CFAP92 CGA CHD6 CHD7 CHN1 CHRM2 CHRM5 CHST7 CHST9 CIDEB CIITA CITED1 CLCN4 CLCN5 CLDN25 CLEC18B CLEC2L CLEC3A CLIC5 CLIC6 CMIP CMKLR1 CMTM2 CNIH3 CNTN6 CNTNAP3 COL12A1 COL16A1 COL22A1 COL5A2 COLEC11 COMP COX6A2 COX7A1 CPA1 CPEB2 CPHXL CPN1 CR1L CRACD CRB2 CRB3 CRISP2 CRMP1 CROCC CRYGD CSAG3 CSMD1 CSRNP3 CSRP1 CST11 CST6 CT45A1 CT45A3 CT47B1 CT55 CTDP1 CTNNA2 CTXN1 CUL5 CWC27 CXCL11 CXorf66 CYLC1 CYP11B1 CYP27C1 CYP2R1 CYP4X1 DAB1 DACH1 DACH2 DAOA DAPK1 DAZL DCAF12L1 DCAF12L2 DCAF4L2 DCAF8L2 DCHS2 DCSTAMP DEFB1 DEFB115 DEFB4B DENND1B DENND2D DES DGKK DGKQ DHRS2 DHRS4 DHRS4L2 DHX35 DIAPH2 DIPK2A DISC1 DLC1 DMRT2 DMRT3 DMTN DNAAF6 DNAJB6 DOCK11 DPEP3 DPP6 DPP7 DRC11L DRD5 DRGX DSG1 DSN1 DYNC1H1 DYNC2H1 DYRK1A DZIP1 EBLN2 EDDM3A EEF2KMT EEPD1 EFHB EFNA2 EFNA5 EHBP1L1 EID3 EIF1AX EIF2AK4 ELAPOR2 ELAVL4 ELF4 ELK1 ELMO1 EMC10 EML1 EML6 EMP3 EPB41 EPB41L3 EPHA4 EPS8 EPX ERAS ERFE ERGIC3 ERH ERICH6B ESRRG ETDA ETDC ETFRF1 ETV6 ETV7 EVX2 EXD3 EXOC6B EYA2 F9 FABP7 FAM193B FAM24B FAM47A FAM47C FAM90A26 FAT1 FAT3 FBL FBXL7 FBXO11 FBXO17 FBXO33 FBXO38 FBXO4 FCGBP FCHO1 FEZF1 FGD2 FGD4 FGF12 FGF13 FGFR3 FHDC1 FHL1 FIG4 FIGN FILIP1 FLNB FLT1 FOXB1 FOXK1 FRG2 FRMPD4 FSHR FSTL5 FUZ FZD5 FZD9 GABRB3 GABRP GAL3ST1 GALNT14 GALNT7 GALR1 GASK1B GATAD2B GC GCNT2 GGN GGTLC2 GINS1 GLCCI1 GLIPR1L2 GLIS3 GNAQ GNB1 GNB1L GOLGA3 GOLGA6L7 GPAM GPIHBP1 GPR101 GPR17 GPR26 GPR37 GPR50 GPR68 GPRASP3 GRAMD1A GREB1L GRIA3 GRIA4 GRID2 GRIK2 GRM3 GSTP1 GTF2E1 GUCY1B1 GUCY2C GZMB GZMH H3Y1 HACE1 HAND1 HAS1 HAS2 HDAC9 HELZ2 HERC6 HGD HHAT HHIPL1 HINT1 HLA-DRB1 HM13 HMCN2 HMGN5 HPCAL4 HPGD HRH4 HS3ST4 HSF2 HSF2BP HSP90AA1 HSPA5 HTR1D HTR1F IAH1 IDH2 IDS IFNA5 IFNG IFNK IGF1 IGFALS IGLL5 IGSF21 IGSF5 IGSF9B IL12A IL13RA1 IL17A IL1RAP IL22RA1 IL36B INCENP INF2 ING2 INPP4B INSL6 INSM1 INSYN2A INTS6L INVS IQGAP2 IQUB IRF8 IRS2 ISG20 ITGA6 ITGA9 ITM2C IZUMO2 JADE3 JAK2 JARID2 KAZN KBTBD11 KCNAB2 KCNE4 KCNG2 KCNIP4 KCNJ3 KCNN2 KCNU1 KCP KCTD18 KDM4B KDM4C KDR KIAA0040 KIAA0408 KIAA1217 KIAA1586 KIF19 KIF2B KLC3 KLHL13 KLHL25 KLHL27 KLHL33 KLHL4 KRABD4 KRR1 KRT27 KYNU LAMA2 LAMC1 LANCL2 LBHD2 LBR LCAT LDB3 LDHC LDLR LDLRAD1 LDLRAD2 LDLRAD4 LDLRAP1 LEP LGALS3 LGALS7B LGI2 LHFPL3 LHFPL6 LHX3 LHX8 LILRB5 LIMD2 LIME1 LMNB1 LMNB2 LMO1 LMTK1 LONRF3 LOXHD1 LPA LPAR1 LPP LRIF1 LRMDA LRP2 LRP3 LRRC24 LRRC32 LRRC3B LRRC4C LRRC61 LRRC75A LRRN2 LRSAM1 LTBP1 LTC4S LY6H LY6L LYNX1 LYSMD4 MACF1 MACROH2A1 MAD1L1 MAGEA11 MAGEB10 MAGEB17 MAGEB18 MAGEB5 MAGEE1 MAJIN MAMLD1 MAMSTR MAN2B2 MAP1LC3A MAP2 MAP3K15 MAP7D2 MAP7D3 MAPK10 MAPK11 MAPK14 MAPK9 MAPKAPK3 MBL2 MBP MC3R MCF2 MCM5 MDFIC MDGA1 MDGA2 MED13 MED16 MEI4 MEOX1 MEP1B MESP1 METRNL MFAP3L MGARP MGAT3 MGMT MICAL3 MICALL2 MITF MLLT1 MMGT1 MMP3 MMUT MNT MOBP MORF4L2 MOXD1 MPC2 MPHOSPH8 MPZL1 MREG MROH5 MRPL15 MRPL27 MRPL3 MRPS6 MRS2 MSR1 MST1R MTA1 MTAP MTERF4 MTHFD2L MTM1 MTMR1 MYBPC2 MYO16 MYO18A MYT1L NAB1 NADK NARS2 NAT14 NCAM1 NCBP3 NCK2 NCLN NCOR2 NDE1 NDEL1 NDUFB11 NDUFB9 NDUFV2 NEDD1 NELL1 NFKB1 NGF NHSL2 NKAIN1 NKX2-8 NLRP6 NOL4L NPHP1 NPL NPY4R NQO2 NR1H3 NR1I2 NR2F2 NRAP NRG1 NRG3 NRSN1 NTRK3 NUDT12 NUP210 NUP42 NXPH1 NXT1 OCA2 OCRL ODAD2 OGDHL OPA3 OPRD1 OR10AC1 OR13H1 OR1E1 OR1M1 OR2AT4 OR2G3 OR2V1 OR2V2 OR4E1 OR4N4 OR52K2 OR7A17 OR7C2 ORC4 OXCT2 P2RY6 PABPC1L2B PABPC4L PACRG PACRGL PAK1 PALM PAM PANK4 PAPOLB PAQR6 PARD3B PARP11 PBX3 PCDH1 PCDH11X PCDH15 PCDH19 PCDHGA10 PCDHGB1 PDE1C PDE5A PDGFD PDHA1 PDHA2 PDLIM1 PDLIM4 PEDS1 PGBD5 PHACTR3 PHKG1 PHYKPL PIAS1 PIEZO2 PIK3C3 PIK3CB PIK3R2 PIN4 PITPNM2 PKIB PLA2G4C PLAC9 PLCL1 PLCXD1 PLD6 PLEKHG4B PLEKHM3 PLK2 PLP1 PLXDC2 PNISR PNLIPRP2 PNPLA1 PODNL1 PODXL POLM POLR3H POLRMT POM121L12 PON1 PON3 POTEC POU4F3 PPFIA2 PPIB PPM1B PPM1H PPM1K PPP2R1B PPP4R3C PRAME PRAP1 PRDM15 PRDM16 PRDM5 PRIMA1 PRKAG3 PRKCE PRKCZ PRNP PROB1 PRR15 PRR20C PRR20G PRR32 PRR7 PRRC1 PRSS16 PRSS2 PRSS33 PRSS55 PRSS56 PSAT1 PSMB7 PTER PTPN4 PTPRF PTPRN2 PTPRO PTPRS PWWP3B PXDNL PXMP4 QNG1 RAB33A RAB3C RAB40C RAD51B RADX RAG2 RAPH1 RARB RASA3 RASGRP1 RASSF9 RAX2 RBL2 RBM28 RBM43 RBM4B RBMX RBP3 RBPJ REM1 RETREG1 RFPL4B RFX4 RGN RGS17 RGS21 RHOH RIBC2 ROPN1B RORB RP2 RPA3 RPL10L RPL17 RPS29 RPS4X RPS6KA3 RPTN RPTOR RPUSD4 RREB1 RRP15 RSPO2 RSPRY1 RTL5 RTP1 RUNX1T1 RXRG S1PR3 SAC3D1 SALL1 SALL3 SAMD13 SARAF SARDH SARM1 SATB1 SAXO1 SCAND3 SCARF2 SCGB2B2 SCML2 SCN2B SCN3A SCX SDC3 SDHAF3 SDSL SEC11C SEC14L1 SEC14L4 SEC14L6 SECISBP2 SEMA3A SEMA3C SEPTIN9 SERP1 SERTAD2 SESTD1 SETD1B SFMBT2 SH2B2 SH2D1A SH2D6 SH3BP2 SH3BP5 SH3KBP1 SHANK2 SHC3 SHISA2 SHKBP1 SHOX SHROOM4 SHTN1 SIGLEC15 SIGLEC8 SLC15A4 SLC16A2 SLC16A7 SLC16A8 SLC17A6 SLC18A2 SLC19A1 SLC25A20 SLC25A24 SLC25A26 SLC25A4 SLC25A51 SLC26A5 SLC27A6 SLC2A14 SLC32A1 SLC35F3 SLC35G1 SLC38A12 SLC39A10 SLC39A11 SLC39A2 SLC4A11 SLC5A11 SLC5A8 SLC6A5 SLC7A3 SLC7A5 SLC7A6OS SLC8A2 SLC9A6 SLC9A7 SLCO4C1 SLCO6A1 SLITRK1 SLITRK6 SMAP1 SMARCA1 SMARCA2 SMIM10L2A SMIM17 SMIM41 SMNDC1 SMOX SMYD2 SNRPN SNTG1 SNX29 SNX7 SORBS2 SORCS1 SORL1 SOX1 SOX3 SOX8 SPAG17 SPANXN1 SPANXN2 SPATA18 SPATS1 SPEG SPICE1 SPOCK1 SPTBN1 SPTLC1 SRD5A2 SRD5A3 SRGAP2B SRM SRPX2 SRRD SRSF4 SSBP2 SSR1 STAG2 STAM2 STIMATE STMN2 STMND1 STX4 SUCO SULF1 SULT1A1 SULT1A2 SUN5 SUPT16H SUSD4 SYCP1 SYNGR3 SYT11 TAB3 TAF1 TAF1B TAF6 TAGLN2 TAL1 TANC1 TBC1D7 TBX21 TCEAL4 TCEAL6 TCEANC TCHH TCHP TCN2 TCP11X1 TCTN3 TDRD5 TEKTIP1 TENM1 TENT5A TENT5D TERT TET2 TET3 TEX101 TEX13C TEX13D TEX29 TEX47 TFDP2 TFPI TFRC TGFB3 TGM4 THOC2 THSD7A TIAM1 TIMCC TIMP3 TLR8 TMBIM6 TMC1 TMEM106B TMEM161A TMEM179 TMEM185B TMEM230 TMEM40 TMEM74 TMPRSS11D TMPRSS11E TMPRSS12 TNFRSF11A TNFRSF19 TNFRSF1A TNFRSF25 TNFSF14 TNFSF15 TNRC18 TNS2 TOP2B TOR3A TOX TP53BP2 TPGS1 TPK1 TPO TPTE2 TRABD TRAP1 TRDN TRIM15 TRIM2 TRIM29 TRIM37 TRIM49 TRIM49C TRPC4AP TRPM2 TRPM8 TRPS1 TSC2 TSC22D2 TSNARE1 TSPAN9 TSPEAR TTC6 TTLL2 TUBA3D TUSC3 TWIST2 TWSG1 TXNL1 TXNRD1 TXNRD2 TYRP1 TYW5 UBE2NL UBE2V2 UBR4 UCP1 UGT2B28 UNC13A UPP2 USE1 USH1C USH1G USP22 USP27X USP29 UTP14A UXS1 VASH1 VAV1 VGLL4 VIL1 VIPR2 VSTM5 VSX1 VSX2 VWA3A VWC2 WASHC2A WDPCP WDR7 WDR97 WFIKKN1 WFS1 WNT4 WWC3 XIAP XIRP1 XPNPEP1 XPNPEP2 XPO6 YES1 YJEFN3 ZAN ZBED1 ZBTB18 ZBTB7A ZBTB8B ZCCHC12 ZDHHC14 ZDHHC20 ZDHHC3 ZDHHC7 ZFAND3 ZFP28 ZFP41 ZFP64 ZFR2 ZIC3 ZMIZ2 ZNF124 ZNF135 ZNF174 ZNF175 ZNF274 ZNF277 ZNF280B ZNF280C ZNF354B ZNF354C ZNF398 ZNF430 ZNF431 ZNF439 ZNF441 ZNF471 ZNF496 ZNF517 ZNF521 ZNF536 ZNF558 ZNF559 ZNF562 ZNF564 ZNF57 ZNF638 ZNF644 ZNF687 ZNF724 ZNF750 ZNF775 ZNF804A ZNF804B ZNF83 ZNF835 ZNF85 ZRANB1 ZSCAN1 ZSCAN30 ZSCAN5B ZSCAN5C

Column: NIHMS2125198-supplement-5.xlsx-S7_R_72CAG_H3K4me1_ChIP_seq-Unnamed_3
Genes (29): APOLD1 ARHGAP21 ARHGAP45 ATRN CERS3 CLCN5 CNMD FBXO11 FGF13 FOXK1 GADD45B GPIHBP1 IL13RA1 KIAA1549 LY6H LY6L MC3R OR2AE1 PPM1K SAXO1 SEPTIN9 SH3KBP1 SHC3 TERT TEX22 TGM4 TNFSF15 TSPEAR ZFP36L2

Column: NIHMS2125198-supplement-5.xlsx-S7_S_72CAG_H3K4me3_ChIP_seq-Unnamed_3
Genes (473): A2ML1 AADACL3 ABHD12B ABHD2 ABI3BP ACHE ACTRT1 ADGRL2 ADGRL4 ADORA2B ADORA3 AGA AGMO AKAP7 ALG10 ALG10B ALPP AMDHD1 ANO3 APLN APOBEC1 ARAP1 ARB2A ARHGAP45 ARHGEF6 ARHGEF7 ASXL2 ATAD1 ATOSA ATP11B ATP11C ATRNL1 ATXN7L1 BCOR BCORL1 BEX3 BEX4 BTBD17 BTBD19 BTNL8 C19orf33 C1QL1 C3orf38 C4orf51 C5orf63 C7orf25 CACHD1 CACNA2D4 CACTIN CASP8 CBLN4 CBX6 CCDC124 CCDC125 CCDC169 CCDC181 CCDC90B CCL26 CCNB3 CCNP CD200 CD40LG CD8B2 CDC42EP3 CDH17 CELF5 CENPO CEP126 CERS3 CFHR4 CFLAR CFP CGA CGAS CHL1 CHM CHST7 CIDEB CKMT2 CLCN5 CNTNAP3 COLEC11 CORO2B COX6A2 COX7A1 CPN1 CR1L CRACDL CRIM1 CRISP2 CRYGD CTNNA2 CUZD1 CYP27C1 CYRIA DAZL DCSTAMP DDR2 DEFB115 DGKK DNAH14 DNAJB13 DNAJB5 DOCK11 DPEP3 DSG1 DYRK1A EBF1 EDDM3A EEF1A1 EID3 EML6 ENPP2 ENSA EPB41L3 EPHA3 EPHA7 EPS15L1 ERAS ERVH48-1 ETDA EVX2 FADD FAM124B FAM131A FAM24B FAM47C FAT1 FBXO7 FGD4 FGF13 FIZ1 FKBP6 FOLH1 FOXD4L5 FOXK1 FRG2 FUZ FZD9 GABRA5 GAL GALNT9 GALR1 GBP4 GCLM GCNT2 GGT7 GMPR GNB1L GP9 GPD2 GPIHBP1 GPR37 GRIA3 GRID2 GRIN2D GRIN3A GRPR H2BC3 H3C3 HGD HHLA1 HMCN1 HMCN2 HMSD HMX1 HNRNPA3 HPDL HPS1 HYDIN IFIT2 IGF2BP1 IGLL5 IL13RA1 IL6 INCENP INF2 INSM1 IQSEC2 IZUMO2 JADE1 JADE3 JHY KBTBD8 KCNB2 KCNMB3 KDM4C KDR KHDRBS2 KICS2 KLHL13 KLHL4 KRT27 LACTBL1 LANCL3 LCP1 LDAH LDB2 LGI2 LIPA LMO1 LOXHD1 LPAR5 LRIG3 LRRC17 LRRC4C LRRFIP2 LSM3 LY6E LY6H LY6L LYNX1 MACF1 MAGEB10 MAMSTR MAP2K1 MAPK10 MBL2 MC3R MDGA2 MDM4 MEIG1 MEIS3 MEPE MFSD6 MGAT4C MMGT1 MMP3 MOBP MORF4L2 MPV17L MRPL3 MRPL33 MST1R MTAP MTFR2 MTHFD1L MTM1 MTMR1 MUC22 MUC3A MYBPC2 MYCT1 NAB1 NAT14 NBPF12 NBPF20 NCKAP1 NHSL2 NKAIN1 NMBR NOL4L NRG3 NSD3 NT5C2 NTN5 NUP42 NUP62CL OC90 OGDHL OLFML3 OPRD1 OR10J1 OR13G1 OR1E1 OR2V1 OR5H15 OSBPL11 OXCT2 PABPC4L PALM PANX2 PARP11 PCDH18 PCDHGA10 PCDHGA3 PCDHGA8 PGBD2 PGBD5 PIH1D1 PIWIL1 PIWIL2 PIWIL4 PKM PLCXD1 PLEKHG4B PODNL1 POLRMT POM121L2 POTEF POU2AF2 PPFIA2 PPM1K PPP4R3C PRDM9 PRR20G PRR32 PRSS3 PTPRQ PUS7L PXDNL PYDC2 QNG1 RAB18 RAB32 RAET1L RALYL RAP1GDS1 RASEF RBM19 RBPJ RGMB ROPN1B RPL17 RTL5 RTP1 S100A10 SAAL1 SCAND3 SCARF2 SCCPDH SCGB2B2 SCN10A SDC3 SEL1L SERPINB5 SH2B2 SH2D1A SH3KBP1 SHC3 SHISA2 SHOX SHROOM4 SIGLEC8 SIPA1L1 SLC12A8 SLC2A14 SLC38A11 SLC38A3 SLC9A6 SLC9A7 SLC9A9 SMARCA2 SMIM10L2A SMIM24 SMIM41 SMPDL3A SNRPN SNTB1 SORBS2 SOX15 SOX3 SOX8 SPANXN2 SPATS1 SPMIP9 SPOCK3 SPTBN1 SPTLC1 SPTSSA SPTSSB SRXN1 SSTR2 STAG2 STK32C STMN4 STMND1 STX4 SULF2 SULT1A1 SULT1A2 SYCP1 SYT11 TACR3 TAF1 TAF7L TBC1D16 TCEAL6 TCHH TENM1 TET2 TEX13C TEX13D TEX2 TEX22 TFAP2B TFPI THBS2 THEM6 THOC2 TIAM2 TINAGL1 TLR4 TMC4 TMEFF2 TMEM236 TMEM47 TNFRSF1A TNFRSF25 TNFSF14 TNFSF15 TNRC18 TPGS1 TPTE2 TRDN TREH TRIM32 TRIM49C TRIM71 TRMO TRMT10C TRPC4 TRPC7 TRPM2 TRPM4 TRPM8 TSC22D1 TSPYL5 TUBA3E TXNRD2 UBA1 UBASH3B UBR2 UCP1 UNC13D UPRT USP2 USP29 VBP1 VGLL2 VRK2 VSIG10L WAPL WDPCP WFS1 XPNPEP1 XPNPEP2 ZAN ZBTB40 ZBTB7A ZCCHC12 ZFHX3 ZFP3 ZFP36L2 ZFP41 ZFPM2 ZIC3 ZMYM1 ZNF121 ZNF18 ZNF184 ZNF251 ZNF280B ZNF282 ZNF391 ZNF43 ZNF439 ZNF471 ZNF496 ZNF540 ZNF558 ZNF560 ZNF57 ZNF592 ZNF726 ZNF750 ZNF835 ZNF90 ZPBP ZSCAN1 ZSCAN12 ZSCAN30 ZSCAN5C

Column: NIHMS2125198-supplement-5.xlsx-S7_T_72CAG_H3K27Ac_ChIP_seq-Unnamed_3
Genes (90): ACOT9 ACTR3C ACTRT1 AIFM1 ANKFY1 ARHGAP45 ARHGEF6 ATP11C ATPSCKMT B4GALT4 BCORL1 BTBD19 CCDC124 CCKAR CDC50A CGAS CHST7 CLCN4 DCP2 DGKK DOCK11 DSC1 FAAH2 FAM107B FAM24B FBXL5 FGF13 FHL1 GALNT17 GC GRIA3 H3C11 HGD IFNGR2 JADE3 KIAA1549 KLHL13 KLHL4 LRRC61 MAP3K15 MPLKIP NHSL2 NID1 NOL4L OLFM3 PDE12 PLS3 PPM1K PRKAA1 PXDNL PYDC2 RAD21 RPL41 RPS4X RTL5 RTP1 SAMD4A SDC3 SH2D1A SH3KBP1 SIM1 SLC36A1 SLC9A7 SMARCA1 SMIM41 SOX3 STAG2 SYT11 TAB3 TAF3 TCEAL4 TENM1 TERT TEX13C THOC2 TRANK1 TSGA10 UBA1 WDPCP WWC3 ZFP36L2 ZIC3 ZMYM5 ZNF280C ZNF471 ZNF558 ZNF57 ZNF667 ZSCAN1 ZSCAN30

Column: NIHMS2125198-supplement-5.xlsx-S7_U_72CAG_H3K27me3_ChIP_seq-Unnamed_3
Genes (171): A1CF A3GALT2 ACP7 ACTA1 ACTL8 ADGRB2 ADORA2B ADRA2C ALPP ANKRD28 ANOS1 ANXA2 ARAP1 BCORL1 CARMIL2 CAVIN3 CBLN4 CCDC177 CCDC196 CCKBR CCM2L CCNP CD8B2 CEBPG CELF5 CHD7 CHST7 CITED1 CNTNAP3 COL22A1 CR1L CSRP2 CST6 CYP2A7 DBX1 DCAF8L2 DCSTAMP DEFB115 DGKK DICER1 DISP1 DNAJB13 DPF1 ERCC6L FBXO7 FOXK1 FRG2 FRG2B GALNT17 GCNT2 GGN GGTLC2 GMPR GPR6 GRIA3 IAH1 IGDCC3 IGLL5 IGLON5 KAZN KCNJ3 KCNK9 KCP KDR KLHL33 KRT27 LDLRAD4 LGALS7B LGI2 LRTM2 LTB4R LY6H LY6L MACROH2A1 MAGEA11 MAJIN MC3R MEF2B MEI1 MFGE8 MME MSI2 MST1R MYBPC2 NBPF20 NLRC3 NOL4L NR1I2 OGDHL OR13G1 OR1M1 OR2V1 PABPC4L PAPOLB PAQR4 PARP11 PAX8 PCDHGA10 PCED1A PDE12 PKIB PLEKHG4B PODNL1 PON3 PPP1R3A PRAME PRR20G PSMD7 RAB33A RAET1L RBM19 ROPN1B SCAND3 SCGB2B2 SFRP1 SIGIRR SIN3B SLC4A7 SLC9A3 SMIM17 SMPD3 SPANXN2 SPATS1 SPMIP9 SRXN1 SSTR2 STC2 STMND1 SULF2 SYCP1 SYT6 TAF1 TAF7L TCEAL6 TEX13C TEX13D TFAP2C TFCP2L1 TGM4 TMEM161A TMTC1 TNFSF14 TNFSF15 TNNI1 TNRC18 TRPM2 TRPM8 TSPEAR TTC6 TUBA3E UBA1 UBASH3B UCP1 USHBP1 USP27X USP29 USP3 UTP14A WFS1 WTIP ZDBF2 ZFTA ZIC3 ZNF280B ZNF439 ZNF441 ZNF667 ZNF75D ZNF84 ZSCAN30 ZSWIM6

Column: NIHMS2125198-supplement-6.xlsx-S11_E_KO_H3K4me3_ChIP_seq-Unnamed_3
Genes (656): ABCA8 ABCC9 ABCG5 ABHD13 ABR ABTB3 ACKR1 ACOT12 ACTA1 ACVR1C ADAMTS4 ADAMTS6 ADAMTS9 ADGRB3 ADGRL3 AEBP1 AFF1 AFF2 AFG1L AGBL4 AGO1 AGO3 AGPS AHCTF1 AHCYL2 AKAP12 AKAP3 AKAP4 AKIP1 ALG10B ANK2 ANKRD55 ANKS1B ANXA13 ANXA2 ANXA7 APOO ARB2A ARHGAP21 ARHGAP25 ARHGAP26 ARHGAP6 ARHGEF12 ARHGEF2 ARMC9 ARNT ARSI ASPN ASTN2 ATE1 ATF7IP ATG7 ATP2B1 ATP6V0A1 ATP8A2 ATXN1 B4GALT1 BBS9 BCL9 BEX5 BMAL1 BMP5 BMPR1B BNC2 BTBD8 C11orf16 C11orf24 C11orf52 C12orf56 C1orf141 C20orf203 C22orf42 C5orf63 CACHD1 CACNA1C CACNA1E CACNA2D3 CACNB4 CADM1 CADM3 CALHM5 CAMK2A CAPN2 CAPZB CAST CAT CAVIN2 CBLN4 CCDC125 CCDC185 CCDC3 CCDC57 CCDC88A CCN2 CCND3 CDC14A CDC50B CDH2 CDH3 CDK14 CDON CELF2 CELSR2 CENPP CEP112 CFAP251 CFDP1 CFI CHD9 CHKA CHMP1B CHST11 CHST7 CIPC CIT CLDN11 CLEC1A CLEC3B CLIP1 CLIP4 CLMP CLYBL CNGB1 CNKSR2 CNKSR3 CNTD1 CNTN4 CNTN5 COA3 COBLL1 COG5 COL16A1 COL1A2 COL27A1 COL3A1 COL6A3 COLEC12 COMMD1 CORIN CORO2B CP CPEB1 CPEB4 CPLANE1 CPVL CR1L CRACD CREB5 CROCC CRYAB CSRP1 CTSK CYP2A13 DACH2 DCAF5 DCLK1 DCP1A DCTN1 DCUN1D3 DDAH1 DDX24 DENND1A DGKB DGKD DIS3L2 DISP1 DIXDC1 DLG1 DLGAP1 DMD DMTN DNAH8 DNM1 DNMBP DOCK11 DOK5 DPM2 DPP10 DPP6 DRC9 DSE DYNC2LI1 DZIP3 EBF1 EEFSEC EEIG1 EIF2AK4 EMC2 EMC3 EML1 EML3 EMP1 ENOX1 ENPP2 ENTPD1 EPHA10 EPS8 ERBB4 ERC1 EYA1 FAAH2 FAM107B FAM124A FAM13A FAM178B FAM221B FAM24B FAM9C FAN1 FAP FARS2 FASN FBXW7 FEZ1 FGF13 FGF14 FGF17 FGFR2 FGGY FIGNL2 FILIP1 FKBP5 FLI1 FLNB FMN1 FMN2 FMNL2 FOXB1 FOXK1 FRAT1 FRMD4A FRMD6 FST FTH1 FYB2 GABRA1 GABRG2 GALNT13 GAREM1 GLCE GLE1 GLI2 GLI4 GLIS1 GMDS GNAL GPM6A GPM6B GPR22 GPR52 GPR61 GRIK5 GRK5 GTF2E2 GTF2F2 GYG2 H3-7 HAPLN3 HDAC9 HHAT HIP1 HIVEP2 HLA-DQB1 HLCS HPD HYDIN IFI44 IFI44L IFIT3 IL1RAPL1 INPP5F IQCJ-SCHIP1 IQCK IQSEC3 IRAG1 IRAK4 ITGA10 ITGA9 ITIH5 ITPR1 JADE3 KATNIP KCNA2 KCNC2 KCNH8 KCNIP4 KCNK2 KCNQ1 KCP KCTD4 KIAA0586 KIAA0825 KIF26B KITLG KLHDC4 KLHL22 KRT5 KSR1 KSR2 LBH LDAH LGR4 LIX1 LRP1 LRP1B LRRC4C LRRC8D LRRK1 LRRTM4 LSM10 LUM LY6E LY6H LYPD6B LYRM9 LZTS2 MACF1 MAGI2 MALRD1 MAML2 MAP2K4 MAP7 MAPKBP1 MAPRE3 MARK3 MCC MFGE8 MGAT1 MGAT4C MGP MICU2 MID1 MITF MKLN1 MLC1 MLLT10 MMP14 MMP9 MNS1 MOB3B MON1B MOS MOV10L1 MPP2 MPZL2 MREG MRO MRPS5 MRTFB MSTN MTA2 MTTP MUC12 MUC17 MVP MYBPHL MYL9 MYLK MYO16 MYO18A MYOT MYRIP NAALADL2 NALF1 NAV2 NAV3 NCKAP1 NDUFA9 NDUFS2 NECAB1 NEK11 NELL1 NFATC2 NFIA NFIX NHS NHSL2 NIBAN2 NID2 NKAIN2 NLGN1 NLN NLRP2 NOTCH2NLC NR0B1 NREP NRXN3 NSG2 NTS NUAK1 OGN OLFML1 ONECUT3 OSBP2 OSBPL8 OSBPL9 OTUB2 P3H2 PABPC1L2B PACRG PADI1 PAGR1 PALM2AKAP2 PAM PARD6G PAX5 PCDH9 PCLO PDE4A PDE4D PDE7B PDGFRB PDZRN3 PER3 PEX11B PGLYRP4 PGPEP1 PHEX PIGA PIGL PIK3C2B PIK3CB PIK3R4 PITPNB PKD2L2 PKLR PKM PKNOX2 PLAC1 PLEKHA5 PLPBP PLS3 PNKD POLDIP2 POLR3B POP1 POTEF PPP2CB PPP3R1 PRDM16 PREX1 PRKACB PRKAR1B PRKAR2B PRKCA PRKCE PRRT2 PRRT3 PRRX1 PRSS3 PRTG PSMD14 PSMD9 PSRC1 PTCHD4 PTPN14 PTPRG PTPRR PTPRT PUS7L PXMP4 RAB37 RAB3D RABGAP1L RAD51B RALGPS2 RALYL RAMP1 RASA3 RBFOX1 RBMS1 RBMS2 RCAN2 RGS20 RGS3 RGS5 RIN2 RNF175 RNF43 RNGTT ROBO1 ROR2 RPH3A RPSA2 RWDD2B S1PR5 SACK1B SAMD9 SCFD2 SCHIP1 SCN2A SCRG1 SELENOF SEMA3D SEMA3E SEPTIN9 SERPINH1 SETBP1 SGCD SHISAL2A SHROOM4 SIL1 SIPA1L1 SIRPD SKAP1 SLC13A3 SLC14A2 SLC29A1 SLC2A8 SLC32A1 SLC35F2 SLC5A8 SLC6A6 SLC7A7 SLC9A7 SMAD6 SMIM18 SMIM19 SMPX SNTB2 SOBP SORBS1 SORBS2 SPAG16 SPAG9 SPATS2L SPPL3 SPRING1 SRBD1 SRL SRRM3 SSH1 ST6GALNAC3 ST7L STING1 STMN4 STX18 SUFU SUGCT SULT1A1 SUSD6 SVOP SYBU SYCE1L SYN3 SYNPO SYNPO2 SYT16 TAF8 TANC2 TCEAL6 TCF12 TENM4 TENT4A TFAP4 TGFBR3 THADA THEM6 TIAM2 TIMP3 TJP1 TLN2 TLR3 TMBIM1 TMEM119 TMEM196 TMEM222 TMEM236 TMEM268 TMEM8B TNFAIP1 TNFRSF19 TNFSF15 TNKS TNS3 TRABD2B TRAK1 TRAK2 TRANK1 TRAPPC3L TRHR TRIM2 TRIM62 TRIO TRIOBP TRIT1 TRPC7 TRPM3 TRPV3 TSEN15 TSPAN16 TSPOAP1 TTC21B TTC28 TTC39C TTLL5 TWIST2 TWNK TXNDC16 UACA UBE2G1 UBR2 UNC13C UNC5B UNC5C UNC80 USP16 USP30 USP54 UTP6 UTRN UTS2 UVRAG UXS1 VAC14 VASH2 VCAM1 VEGFD VEPH1 VRK2 VWA5B1 VWA8 VWC2L WDFY2 WDR44 WDR72 WEE1 WNT2B WNT8B WRN WWC1 WWP2 XIRP2 XKR4 XPNPEP2 YAP1 YBX3 ZBTB20 ZBTB38 ZBTB8A ZC3H7A ZCCHC24 ZDHHC9 ZFP41 ZNF248 ZNF254 ZNF366 ZNF439 ZNF471 ZNF534 ZNF572 ZNF578 ZNF704 ZNF736 ZNF804B ZSCAN1

Column: NIHMS2125198-supplement-6.xlsx-S11_L_56CAG_H3K4me3_ChIP_seq-Unnamed_3
Genes (689): ABCA6 ABCA8 ABCA9 ABCC9 ABI3 ABLIM1 ABR ABTB2 ACOT11 ACOT12 ACOX3 ACVR1C ACY3 ADAM19 ADAMTS12 ADAMTS4 ADCY5 ADGRG6 ADPRHL1 AFAP1 AFF3 AFG1L AGAP1 AGTPBP1 AHCTF1 AHCYL2 AK9 AKAP19 AKAP3 AKAP7 AKT1 ALG14 ANK2 ANKRD44 ANKRD55 ANKRD66 ANKS1B ANO9 ANXA2R APBB2 APOO ARAF ARAP1 ARFGAP1 ARHGAP21 ARHGAP23 ARHGAP6 ARHGEF12 ARHGEF17 ARHGEF3 ARID3A ARNT ARSI ART3 ASAP2 ASIC1 ASPNAT ASPSCR1 ATAD2 ATG7 ATP13A4 ATP2A1 ATP6V0A1 ATXN1 B4GALT1 BAAT BAHCC1 BCL2 BCL2L1 BCL7A BEGAIN BEND4 BEST3 BEX5 BMPR1B BNIP3 BRD10 BRINP3 BUB1B BUB1B-PAK6 BUD23 C22orf42 CACNB4 CADM1 CALHM1 CALHM2 CAMK1D CAMK2A CAPN2 CAPZB CAST CASZ1 CBLN4 CCDC125 CCDC51 CCDC57 CCDC85A CCN2 CD7 CD86 CDH11 CDH12 CDH20 CDH3 CELF2 CELSR2 CFAP251 CFDP1 CGNL1 CHRNA4 CHST11 CHST7 CIMIP2A CIT CLCN2 CLDN11 CLDN19 CLEC3B CLIP1 CLPB CLSTN2 CNGB1 CNKSR2 CNST CNTD1 COA3 COBL COL18A1 COL20A1 COL22A1 COL23A1 COL26A1 COL27A1 COL5A3 COL6A3 COLEC12 COMMD1 COPS9 CORO7 CORO7-PAM16 CPD CR1L CRADD CROCC2 CRTC1 CSK CTCFL CTDSPL CTNND2 CTSK CUBN CXCL9 CYFIP2 DACH2 DAZAP1 DBF4B DCP1B DDX10 DEFB124 DES DGKD DGKG DGKZ DIP2C DIS3L2 DISP1 DLG1 DLG2 DMD DMPK DMWD DNAJB2 DNAJC11 DNM3 DOCK1 DOCK11 DOCK4 DPP10 DSE DTNBP1 DUSP10 DUSP15 DZIP3 ECE1 EEF1G EFEMP2 EFNB2 EFR3A EIF4G3 ELL ELP1 ELP4 EMC2 EMC3 EML2 ENOX1 ENPP2 EPHA2 ERBB4 ERC1 ERCC1 ERGIC2 ERICH6 ESR1 EVI5L EXD3 EXOC4 EYS F10 F7 FAAH2 FAM107B FAM131A FAM135B FAM13A FAM181A FAM193A FAM9C FAP FASN FBLN2 FBXW7 FEZ1 FHAD1 FILIP1 FLNB FNDC3A FNDC9 FOXK1 FOXP2 FOXS1 FRAT1 FTO FUT9 GABRA1 GALNT9 GDF5 GGT5 GLI1 GLI2 GLI4 GLTP GLYATL1 GMDS GNGT2 GOSR1 GPATCH2L GPC4 GPM6A GPM6B GPR52 GPR61 GPR84 GRAMD4 GREB1L GRIK5 GRK5 GTF2F2 GTF2IRD1 H3-7 HAPLN3 HDAC8 HECW1 HEG1 HIC1 HIP1 HIPK1 HIPK2 HK1 HLA-DQB1 HM13 HMOX1 HPD HPN HS6ST1 HS6ST3 HSPG2 IFFO2 IFI35 IFIT2 IFIT3 IFNGR1 IFT80 IGDCC3 IGFBP2 INHBC INHBE INPP1 IPO11 IQCJ-SCHIP1 IQSEC1 IRAK1 IRAK4 IRS1 ITGA10 ITGA9 ITPR1 ITPR2 JADE3 KATNIP KCNA2 KCNB2 KCNK9 KCTD4 KIAA1549 KLB KLHDC4 KLHL22 KPNA1 KSR2 LARGE1 LDAH LDLRAP1 LIMCH1 LIN28B LINGO2 LIX1 LMCD1 LMOD1 LNX1 LRIG1 LRIG3 LRP1 LRRC4C LRRC8D LRRK1 LRRTM4 LSM10 LY6E LY6H LYPD5 MACF1 MACROH2A2 MALRD1 MAMDC2 MAP2K6 MAP7 MARK3 MAST1 MATN2 MCM5 MECOM MECP2 MERTK METTL26 MFGE8 MGAT4C MGP MICALL1 MID1 MKLN1 MKNK2 MNS1 MOS MPND MPP2 MRO MRPL50 MRTFB MSH3 MTCL2 MTTP MUC12 MUC17 MUS81 MVP MYH9 MYLK MYO16 MYOM3 MYRIP NAALADL2 NALF1 NAT10 NAV3 NCKAP1 NCKAP5 NCOA2 NDUFA9 NDUFS2 NECAB1 NECTIN1 NELFB NEURL1B NF1 NFAM1 NHERF1 NHLH1 NHSL1 NHSL2 NID2 NKAIN2 NKD2 NOD1 NOL4L NOTCH1 NR1D1 NRF1 NRXN3 NTM NTS NUAK1 NUPR1 NXN OLFML3 ORAI1 OSBPL3 OSBPL8 OTOS OTP P3H1 P3H4 PAGR1 PAK5 PALM2AKAP2 PAM PARD6B PATJ PAX3 PCBP3 PCDHA1 PCDHA2 PCDHA3 PCDHA4 PCDHA5 PCDHA6 PCDHA7 PCDHA8 PCDHA9 PCDHB11 PCDHB12 PCDHB13 PCLO PCOLCE2 PCSK5 PDCD11 PDE11A PDE4D PDGFRB PDXK PDZRN4 PEAR1 PER2 PEX11B PGLYRP4 PGPEP1 PHB1 PIK3C2B PIK3CB PIR PITPNC1 PLAAT4 PLAC1 PLCXD3 PLEKHA4 PLEKHA5 PLET1 PLXNB1 PLXND1 POC1A POLA2 POLDIP2 POLN POLR3B POM121 POP1 PPARD PPP1R15A PPP1R17 PPP2CB PPP3R1 PREX1 PRICKLE1 PRKACB PRKAR1B PRKCE PROSER3 PRR36 PRRT2 PRRT3 PRRX1 PRSS33 PRTG PSEN1 PSMD9 PSRC1 PTCHD4 PTH1R PTK7 PTPRJ PTPRN PTPRR PUS7L PXMP4 RAB11FIP3 RAB31 RAB33A RAB40C RABGAP1L RAD51B RAI14 RALGPS2 RALYL RASA3 RASSF3 RBFOX1 RBFOX2 RBM24 RCAN2 REM1 RGS20 RIN2 RIT2 RLN2 ROBO1 ROR2 RPH3A RPL10L RPL27 RPSA2 RUFY1 RXRA S1PR2 SCFD2 SCHIP1 SCN1B SCN2A SCUBE1 SECTM1 SELENBP1 SEPTIN9 SERPINH1 SETBP1 SFMBT2 SGCD SH2D3C SH3BP2 SH3PXD2A SHROOM3 SHROOM4 SLC16A2 SLC16A5 SLC1A7 SLC22A6 SLC24A2 SLC25A42 SLC30A1 SLC35F2 SLC35F4 SLC4A4 SLC6A4 SLC9D1 SLCO3A1 SLITRK2 SMAD3 SMARCA2 SMG6 SMOC1 SMOX SMPX SMYD3 SNRPN SNX11 SNX7 SOCS3 SOX13 SPAG16 SPATA12 SPECC1L SPPL3 SPTBN5 SRBD1 SRRM4 SSH1 STAP2 STAU2 STPG3 STX1A SULF1 SULT1A1 SYBU SYN1 SYN3 SYNJ2 SYNPO SYS1 TAMM41 TANC2 TBC1D4 TBCA TCEAL5 TCEAL6 TCF4 TCF7L1 TEAD2 TEF TENM2 TENM4 THEM6 TIAM2 TIMP2 TK2 TKT TLL2 TMCC2 TMEM108 TMEM119 TMEM131L TMEM132C TMEM184B TMEM212 TMEM266 TMEM268 TMOD3 TNFAIP1 TNFRSF21 TNN TNR TNS1 TOM1L2 TOR4A TP53TG5 TRAK1 TRANK1 TRERF1 TRHDE TRHR TRIM62 TRIOBP TRMT9B TSPAN9 TTC21B TTC28 TTLL5 TTYH1 TUBB4B TWIST2 UBE2G1 UBR2 UNC13C UTRN UVRAG VAC14 VASN VAV3 VEGFC VGLL4 VPS13B VPS8 VRK2 VWA5B1 VWC2L WDFY2 WDR18 WFIKKN1 WNT11 WNT3A WNT4 WRN WWP2 XPNPEP2 YAP1 ZBTB16 ZBTB20 ZBTB7C ZBTB8A ZC3H7A ZCCHC7 ZDHHC9 ZFP3 ZFP41 ZHX2 ZNF136 ZNF236 ZNF253 ZNF276 ZNF385A ZNF439 ZNF454 ZNF471 ZNF528 ZNF534 ZNF560 ZNF568 ZNF578 ZNF765 ZNF765-ZNF761 ZNRF3 ZSCAN1

Column: NIHMS2125198-supplement-7.xlsx-Supplementary_Table_12-Table_S12
Genes (28): ARNT ATF1 ATF3 BATF DLX5 E2F3 E2F6 FIGLA GABPA HLF KLF10 LDB1 LHX3 LHX8 MAFA MEF2A MEF2C MESD NFIL3 NR5A2 ONECUT1 PPARA SP1 STAT4 STAT6 TP63 UTP14A ZC2HC1B
